Paper: PMC12886217
Gene lists read by software from the paper's tables and supplementary files (Rummagene). Names were converted to human gene symbols, whatever the organism studied; row order is not kept.

Column: 408_2026_869_MOESM4_ESM.pdf-0-Cytokines
Genes (15): CCL2 CCL5 CXCL10 IL10 IL13 IL15 IL17A IL1RN IL2 IL4 IL5 IL6 IL7 IL9 VEGFA
